Paper: PMC11798798
Gene lists read by software from the paper's tables and supplementary files (Rummagene). Names were converted to human gene symbols, whatever the organism studied; row order is not kept.

Column: fimmu-15-1509188.nxml-Table_1-Gene
Genes (6): FPR2, ALOX5, ALOX15, HPGD, ALOX12, RPLP0
